Paper: PMC3377998
Source: Rummagene, which extracts columns of genes from supplementary tables. Genes are given as human symbols even where the study used another organism, and not in the table's order.

Column: leu2011358x6.xls-Sheet1-Nordlund_et_al_Digital_gene_expression_profiling_of_primary_acute_lymphoblastic_leukemia_cells; leu2011358x8.xls-Sheet1-Unnamed_1
Caption: Click here for additional data file
Genes (18): BACH2 BLNK BMP2 CCDC50 CD19 CD3D CD7 EFNB1 GAB1 LRP12 LZTS1 NDST3 NFKB1 PDLIM1 PSD3 SCD SH2D1A TMEM266

Column: leu2011358x9.xls-Sheet1-Unnamed_1; leu2011358x7.xls-Sheet1-Nordlund_et_al_Digital_gene_expression_profiling_of_primary_acute_lymphoblastic_leukemia_cells
Caption: Click here for additional data file
Genes (31): ADGRG5 AJAP1 ASS1 BEST3 BIRC7 CCNJL CD9 CLEC12B CLIC5 DDIT4L DSC3 ENPP2 FAT1 FBN2 HMGB3 KCNN1 LONRF1 LRRC26 LSP1 NRTN NUDT11 PID1 RGMA S100A16 SLC27A2 SOX11 TAFA5 THBS1 TSPOAP1 TSPYL5 TUSC3

Column: leu2011358x10.xls-edgeR_genes-Unnamed_1
Caption: Click here for additional data file
Genes (130): ACOT7 ADGRL3 ADM ADM2 AGPAT3 AHSP AJAP1 ALAS2 ALDH3B1 ARHGAP22 ARHGEF4 ASAP2 BASP1 BCAT1 BEST3 BIRC7 BMP3 BMPR1B CA1 CALN1 CAPN2 CBX1 CD151 CD9 CD96 CDKN2A CEACAM6 CEBPD CITED4 CLIC5 CRMP1 CXCL12 CXCL8 CYP2U1 DCAF12 DDIT4L DMTN DPF3 DSC2 DSC3 DYSF EHD2 ELANE ENPP4 FARP1 FAT1 FYB1 GNG11 GPR162 GUCY1B1 GYPA HBA1 HBB HBG1 HBG2 HMGB3 HSPA1A HTRA3 IGF2BP1 IGSF10 IL10RA IRS1 KAZALD1 KCNK3 KCNN1 LDLR LRRC4 LSP1 LTK MEST MIB1 MLC1 MMP15 MYO10 MYRIP NAB2 NECTIN2 NEGR1 NETO1 NR4A1 NRROS NRTN NRXN3 PAXX PCLO PFKFB2 PID1 PITX1 PKIG PLCB4 POU2F2 PRAME PRX PTGER2 PTPRG RAG2 RARA RGMA RPS4Y1 RPS4Y2 RUNX3 S100A16 SCN3A SDC2 SEMA7A SLC4A1 SMAD1 SNAI1 SNCA SOX11 SPTA1 STAC3 TAFA5 TAMALIN TBC1D9 TERF2 TFPI TMCC2 TMED6 TMPRSS15 TP73 TRPM2 TRPM4 TTLL3 TUSC3 USP36 VWA8 YOD1 ZFYVE9 ZIM2

Column: leu2011358x10.xls-edgeR_genes-Unnamed_2
Caption: Click here for additional data file
Genes (131): ACOT7 ADGRL3 ADM ADM2 AGPAT3 AHSP AJAP1 ALAS2 ALDH3B1 ARHGAP22 ARHGEF4 ASAP2 BASP1 BCAT1 BEST3 BIRC7 BMP3 BMPR1B CA1 CALN1 CAPN2 CBX1 CD151 CD9 CD96 CDKN2A CEACAM6 CEBPD CITED4 CLIC5 CRMP1 CXCL12 CXCL8 CYP2U1 DCAF12 DDIT4L DMTN DPF3 DSC2 DSC3 DYSF EHD2 ELANE ENPP4 FARP1 FAT1 FYB1 GNG11 GPR162 GUCY1B1 GYPA HBA1 HBB HBG1 HBG2 HMGB3 HSPA1A HTRA3 IGF2BP1 IGSF10 IL10RA IRS1 KAZALD1 KCNK3 KCNN1 LDLR LRRC4 LSP1 LTK MEST MIB1 MLC1 MMP15 MYO10 MYRIP N4BP3 NAB2 NECTIN2 NEGR1 NETO1 NR4A1 NRROS NRTN NRXN3 PAXX PCLO PEG3 PFKFB2 PID1 PITX1 PKIG PLCB4 POU2F2 PRAME PRX PTGER2 PTPRG RAG2 RARA RGMA RPS4Y1 RUNX3 S100A16 SCN3A SDC2 SEMA7A SLC4A1 SMAD1 SNAI1 SNCA SOX11 SPTA1 STAC3 TAFA5 TAMALIN TBC1D9 TERF2 TFPI TMCC2 TMED6 TMPRSS15 TP73 TRPM2 TRPM4 TSPYL5 TTLL3 TUSC3 USP36 VWA8 YOD1 ZFYVE9

Column: leu2011358x10.xls-edgeR_genes-Unnamed_7
Caption: Click here for additional data file
Genes (138): ABHD17C ABHD3 ADAM8 ADCY7 ADGRF1 ADM2 AHR AK5 AKAP12 ALDH3B1 ARHGAP24 ARHGEF4 ASAP2 ASB9 B3GNT5 BAG3 BASP1 BCL2L1 BEST3 C1QTNF4 CALN1 CAPN2 CARMIL2 CBFA2T3 CCN2 CD27 CD9 CEACAM6 CHST2 CIAO3 CLCN4 CLIC5 CPXM1 CRMP1 CTHRC1 CXCL12 CXCL8 CYGB DAB2IP DDIT4L DDO DHRS3 DPF3 DSC2 DSC3 DSEL DTX1 DYRK4 DYSF ERN1 FARP1 FLT1 FMNL3 FUT7 FXYD6 GPM6B HAP1 HLA-DOB HOPX HS6ST2 HSPG2 IGF2BP1 IGSF10 IPCEF1 IRF1 IRS1 ITPRIPL2 KCNK3 KCNN1 KIF1B KLF4 LARP1B LCN6 LSP1 LTB MACROH2A2 MIB1 MMP15 MPEG1 MS4A6A MYADM MYO1G MYRIP NCOR2 NDUFAF6 NETO1 NFIL3 NRN1 NRTN ODF2L PCDH9 PCLO PDGFA PFKFB2 PID1 PKIG PLCB4 PLVAP POU2F2 PRKCQ PTP4A3 PTPRF PTPRK RAG1 RBM47 RELB RGCC RGMA RHOBTB2 RUBCNL RYR3 S100A16 SERHL2 SGCB SLC18B1 SLC39A14 SLITRK4 SOX11 SPIB SPRED1 TCF7 TENM4 TFPI TLE3 TLR10 TMCC2 TMEM121 TNFSF13B TNFSF4 TNS1 TRPM2 TUSC3 TYMP VPREB1 ZEB1 ZFYVE9 ZIM2 ZNF185

Column: leu2011358x10.xls-edgeR_genes-Unnamed_8
Caption: Click here for additional data file
Genes (138): ABHD17C ABHD3 ADAM8 ADCY7 ADGRF1 ADM2 AHR AK5 AKAP12 ALDH3B1 ARHGAP24 ARHGEF4 ASAP2 ASB9 B3GNT5 BAG3 BASP1 BCL2L1 BEST3 C1QTNF4 CALN1 CAPN2 CARMIL2 CBFA2T3 CCN2 CD27 CD9 CEACAM6 CHST2 CIAO3 CLCN4 CLIC5 CPXM1 CRMP1 CTHRC1 CXCL12 CXCL8 CYGB DAB2IP DDIT4L DDO DHRS3 DPF3 DSC2 DSC3 DSEL DTX1 DYRK4 DYSF ERN1 FARP1 FLT1 FMNL3 FUT7 FXYD6 GPM6B HAP1 HLA-DOB HOPX HS6ST2 HSPG2 IGF2BP1 IGSF10 IPCEF1 IRF1 IRS1 ITPRIPL2 KCNK3 KCNN1 KIF1B KLF4 LARP1B LOC124903372 LSP1 LTB MACROH2A2 MIB1 MMP15 MPEG1 MS4A6A MYADM MYO1G MYRIP NCOR2 NDUFAF6 NETO1 NFIL3 NRN1 NRTN ODF2L PCDH9 PCLO PDGFA PEG3 PFKFB2 PID1 PKIG PLCB4 PLVAP POU2F2 PRKCQ PTP4A3 PTPRF PTPRK RAG1 RBM47 RELB RGCC RGMA RHOBTB2 RUBCNL RYR3 S100A16 SERHL2 SGCB SLC18B1 SLC39A14 SLITRK4 SOX11 SPRED1 TCF7 TENM4 TFPI TLE3 TLR10 TMCC2 TMEM121 TNFSF13B TNFSF4 TNS1 TRPM2 TSPYL5 TUSC3 TYMP VPREB1 ZEB1 ZFYVE9 ZNF185

Column: leu2011358x10.xls-edgeR_genes-Unnamed_13
Caption: Click here for additional data file
Genes (145): ACCS ADAM8 AHR AJAP1 ALAS2 ANXA1 ARHGAP10 ARHGEF12 AXIN2 BEST3 BIRC7 CACHD1 CAMK4 CD151 CD96 CEACAM6 CFAP251 CKMT2 CLEC12B CLIC5 COL6A3 CRMP1 CXCL12 CYYR1 DDO DIPK1C DMTN DNAJC1 DPF3 DSC2 DSC3 DSG2 EHD2 EHD4 ENPP2 ENPP4 EPHA7 FAT1 FCN1 FXYD6 GALNT3 GBP2 GBP5 GPRC5C HAP1 HBA1 HBB HBG1 HBG2 HGF HSPA1B HSPA2 HTRA3 IGF2BP1 IL10RA IL21R IL2RA IL4R IRAG1 IRAG2 IRGM IRS1 IRX1 ITPRIPL2 JAML KCNN1 KIF1B KLRD1 LCN6 LDLR LGALS1 LILRA4 LILRB4 LIMS2 LRRC26 LTK LYZ MATK MGLL MMP15 MMP17 MPEG1 MS4A6A NECTIN2 NEGR1 NETO1 NID2 NLGN3 NMT2 NPEPL1 NR4A1 NR4A2 NRTN OASL OLFML2A PCSK6 PGAP1 POU2F2 PRAME PSTPIP2 RAB31 RBM44 RBM47 RFX8 RGMA RGS16 ROBO3 ROBO4 RTN4RL2 RUNX2 RUNX3 RYR3 S100A16 S100A9 SAMD4A SAMHD1 SESN2 SH3PXD2A SLC18B1 SLC27A2 SOCS3 SOX11 SPART SRGN STAB1 SYNM TAFA5 TBKBP1 TCFL5 TES TFEC TGFBI TLCD5 TMCC2 TMEM121 TMPRSS15 TPCN1 TRAF1 TRPM2 TTLL3 TUSC1 TUSC3 TYMP USP36 ZIM2

Column: leu2011358x10.xls-edgeR_genes-Unnamed_14
Caption: Click here for additional data file
Genes (144): ACCS ADAM8 AHR AJAP1 ALAS2 ANXA1 ARHGAP10 ARHGEF12 AXIN2 BEST3 BIRC7 CACHD1 CAMK4 CD151 CD96 CEACAM6 CFAP251 CKMT2 CLEC12A CLIC5 COL6A3 CRMP1 CXCL12 CYYR1 DDO DIPK1C DMTN DNAJC1 DPF3 DSC2 DSC3 DSG2 EHD2 EHD4 ENPP2 ENPP4 EPHA7 FAT1 FCN1 FXYD6 GALNT3 GBP2 GBP5 GPRC5C HAP1 HBA1 HBB HBG1 HBG2 HGF HSPA1B HSPA2 HTRA3 IGF2BP1 IL10RA IL21R IL2RA IL4R IRAG1 IRAG2 IRGM IRS1 IRX1 ITPRIPL2 JAML KCNN1 KIF1B KLRD1 LDLR LGALS1 LILRA4 LILRB4 LIMS2 LRRC26 LTK LYZ MATK MGLL MMP15 MMP17 MPEG1 MS4A6A NECTIN2 NEGR1 NETO1 NID2 NLGN3 NMT2 NR4A1 NR4A2 NRTN OASL OLFML2A PCSK6 PEG3 PGAP1 POU2F2 PRAME PSTPIP2 RAB31 RBM44 RBM47 RFX8 RGMA RGS16 ROBO3 ROBO4 RTN4RL2 RUNX2 RUNX3 RYR3 S100A16 S100A9 SAMD4A SAMHD1 SESN2 SH3PXD2A SLC18B1 SLC27A2 SOCS3 SOX11 SPART SRGN STAB1 SYNM TAFA5 TBKBP1 TCFL5 TES TFEC TGFBI TLCD5 TMCC2 TMEM121 TMPRSS15 TPCN1 TRAF1 TRPM2 TSPYL5 TTLL3 TUSC1 TUSC3 TYMP USP36

Column: leu2011358x10.xls-edgeR_genes-Unnamed_19
Caption: Click here for additional data file
Genes (65): ADGRF1 APOBEC3A CLEC12B CMPK2 COL6A3 CYYR1 DDIT4L EIF1AY ENAM ENPP2 EVPL FGL2 FXYD6 GPR162 HERC6 HSPA1B IFI44 IFI44L IFIT1 IRX1 JAML JCHAIN KDM5D LILRA4 LIMS2 LYZ NPDC1 NRXN3 OAS1 OASL OLFML2A OSR2 PCSK6 PGAP1 PI16 PITX1 PRX PTGER2 PYHIN1 RAB15 RAB31 REC8 RFX8 RPS4Y1 RPS4Y2 RSAD2 SAMHD1 SDC2 SHISA2 SLC27A2 SLC6A19 SMAD1 SOCS3 SPART SPATS2L STAB1 STAG3 SYNM TCL1B TFEC TGFBI TP73 TPCN1 USP18 ZFY

Column: leu2011358x10.xls-edgeR_genes-Unnamed_20
Caption: Click here for additional data file
Genes (64): ADGRF1 APOBEC3A CLEC12A CMPK2 COL6A3 CYYR1 DDIT4L EIF1AY ENAM ENPP2 EVPL FGL2 FXYD6 GPR162 HERC6 HSPA1B IFI44 IFI44L IFIT1 IRX1 JAML JCHAIN KDM5D LILRA4 LIMS2 LYZ NPDC1 NRXN3 OAS1 OASL OLFML2A OSR2 PCSK6 PGAP1 PI16 PITX1 PRX PTGER2 PYHIN1 RAB15 RAB31 REC8 RFX8 RPS4Y1 RSAD2 SAMHD1 SDC2 SHISA2 SLC27A2 SLC6A19 SMAD1 SOCS3 SPART SPATS2L STAB1 STAG3 SYNM TCL1B TFEC TGFBI TP73 TPCN1 USP18 ZFY

Column: leu2011358x10.xls-edgeR_genes-Unnamed_25
Caption: Click here for additional data file
Genes (258): ABLIM1 ACSL1 ADGRF1 AGAP3 AHNAK AK5 ALAS2 ANXA1 APOL2 ARHGAP24 ARHGEF7 ARID3B ARID5A ATG16L2 ATP10A BAALC BHLHE40 BLZF1 BMP3 C1QTNF4 CABIN1 CAPN3 CASP10 CASP8 CCNL2 CD151 CD83 CENATAC CEP85L CFAP251 CHD1 CLASRP CLCN7 CLEC11A CLEC4E CMTM2 COL6A3 CORO7 CRADD CST3 CTDSPL CTNND1 CTRL CTSL CXXC5 CXorf65 D2HGDH DAPP1 DDIT4L DEF8 DENND1B DENND4A DGCR8 DHRS3 DHX58 DIP2C DIPK1B DIPK1C DPYD DSG2 DUSP2 EGFL7 ENAM ENPP2 EPHA7 EPN1 ESAM ETV6 F13A1 FAM193B FOS GAB2 GALNT14 GBP1 GBP2 GBP5 GFI1 GPM6B GPR162 GPR183 GPRASP1 GPRC5C GZF1 HBA1 HBB HBG1 HBG2 HCAR2 HERC6 HLA-DOB HPS4 HS6ST2 HSH2D HSPA1A HSPA1B ID1 IFI27 IFI44 IFIT1 IFIT2 IFIT3 IL10RA IL21R IL2RA IRAG2 IRF4 IRF9 IRGQ IRX1 IRX2 ITGAL JAML JCHAIN KDM4B KHDC4 KLF2 LENG8 LGALS1 LMNA LYZ MACROH2A2 MAN2A2 MAN2C1 MAP1A MAPK8IP3 MIDN MOV10 MYO15B MYO1G NAA25 NAB2 NADSYN1 NBPF3 NCOR2 NECTIN2 NEU4 NFE2L2 NFKB2 NFKBIE NKTR NLGN3 NOP2 NOTCH2 NPDC1 NR4A1 NR4A2 NR4A3 NRROS OAS3 OASL ODF2L OLFML2A OSMR OVCH2 PALM PAN2 PARP14 PCF11 PDGFA PFN2 PGM1 PHF1 PI16 PILRB PKN2 PLEKHO1 PLSCR1 PON2 PPP1R13B PPP1R16B PRDM2 PRDM8 PSME4 PTPN7 PTPRC RAB15 RBM44 REPIN1 RERE RFX8 RGS16 ROBO3 ROBO4 RPL5 RPLP0 RPS6KA4 RSAD2 RSRP1 RUBCN RUNX2 RUNX3 S100A10 S100A9 SCRN2 SEC61A2 SECISBP2 SELL SERHL2 SGCB SHFL SKI SLC25A43 SLC2A5 SLC9A8 SLITRK4 SMC1B SMG5 SMURF1 SOCS3 SPATS2L SPNS2 STAB1 STAG3 STAP1 STARD13 STAT1 STAT2 SUGP2 TAGLN TAMALIN TBKBP1 TCEAL9 TCF7 TDRD7 TENT4A TMEM259 TMEM71 TMPRSS15 TMSB15B TNK2 TPM2 TRABD TRIM14 TRIM22 TSPOAP1 TTLL3 TUBA4A TUBGCP6 TUSC1 TYMP UBA7 UBALD1 UNC13D USP18 USP19 VAMP1 VAV3 XRN1 XYLT1 YEATS2 ZBTB43 ZC4H2 ZCCHC2 ZEB1 ZFC3H1 ZMIZ2 ZNF711 ZNFX1

Column: leu2011358x10.xls-edgeR_genes-Unnamed_26
Caption: Click here for additional data file
Genes (261): ABLIM1 ACSL1 ADGRE5 ADGRF1 AGAP3 AHNAK AK5 ALAS2 ANXA1 APOL2 ARHGAP24 ARHGEF7 ARID3B ARID5A ATG16L2 ATP10A BAALC BHLHE40 BLZF1 BMP3 C1QTNF4 CABIN1 CAPN3 CASP10 CASP8 CCNL2 CD151 CD83 CENATAC CEP85L CFAP251 CHD1 CLASRP CLCN7 CLEC11A CLEC4E CMTM2 COL6A3 CORO7-PAM16 CRADD CST3 CTDSPL CTNND1 CTRL CTSL CXXC5 CXorf65 D2HGDH DAPP1 DDIT4L DEF8 DENND1B DENND4A DGCR8 DHRS3 DHX58 DIP2C DIPK1B DIPK1C DPYD DSG2 DUSP2 EGFL7 ENAM ENPP2 EPHA7 EPN1 ERVK3-1 ESAM ETV6 F13A1 FAM193B FOS GAB2 GALNT14 GBP1 GBP2 GBP5 GFI1 GPM6B GPR162 GPR183 GPRASP1 GPRC5C GZF1 HBA1 HBB HBG1 HBG2 HCAR2 HERC6 HLA-DOB HPS4 HS6ST2 HSH2D HSPA1A HSPA1B ID1 IFI27 IFI44 IFIT1 IFIT2 IFIT3 IL10RA IL21R IL2RA IRAG2 IRF4 IRF9 IRGQ IRX1 IRX2 ITGAL JAML JCHAIN KDM4B KHDC4 KLF2 LENG8 LGALS1 LMNA LYZ MACROH2A2 MAN2A2 MAN2C1 MAP1A MAPK8IP3 MARS1 MIDN MOV10 MYO1G NAA25 NAB2 NADSYN1 NBPF3 NCOR2 NECTIN2 NEU4 NFE2L2 NFKB2 NFKBIE NKTR NLGN3 NOP2 NOTCH2 NPDC1 NR4A1 NR4A2 NR4A3 NRROS OAS3 OASL ODF2L OLFML2A OSMR OVCH2 PALM PAN2 PARP14 PCF11 PDGFA PFN2 PGM1 PHF1 PI16 PILRB PKN2 PLEKHO1 PLSCR1 PON2 PPP1R13B PPP1R16B PRDM2 PRDM8 PSME4 PTPN7 PTPRC RAB15 RBM44 REPIN1 RERE RFX8 RGS16 ROBO3 ROBO4 RPL5 RPLP0 RPS6KA4 RSAD2 RSRP1 RUBCN RUNX2 RUNX3 S100A10 S100A9 SCRN2 SEC61A2 SECISBP2 SELENOO SELL SERHL2 SGCB SHFL SKI SLC25A43 SLC2A5 SLC9A8 SLITRK4 SMC1B SMG5 SMURF1 SOCS3 SPATS2L SPNS2 STAB1 STAG3 STAP1 STARD13 STAT1 STAT2 SUGP2 TAGLN TAMALIN TBKBP1 TCEAL9 TCF7 TDRD7 TENT4A TMEM259 TMEM71 TMPRSS15 TMSB15B TNK2 TPM2 TRABD TRIM14 TRIM22 TSPOAP1 TTLL3 TUBA4A TUBGCP6 TUSC1 TYMP UBA7 UBALD1 UNC13D USP18 USP19 VAMP1 VAV3 XRN1 XYLT1 YEATS2 ZBTB43 ZC4H2 ZCCHC2 ZEB1 ZFC3H1 ZMIZ2 ZNF711 ZNFX1

Column: leu2011358x10.xls-edgeR_genes-Unnamed_31
Caption: Click here for additional data file
Genes (167): ACOT7 ADM AHSP AKAP12 AKR1C3 ALAS2 ANXA4 ARID5A ATF4 ATF5 ATG4D ATXN1L B4GALT5 BCL6 BMP3 C1QTNF4 CA1 CAPN15 CARMIL2 CASZ1 CBX1 CD83 CD96 CDK16 CDKN2A CEMIP2 CITED4 CLCN4 CLEC11A CLEC4E CMPK2 CORO7 CPXM1 CSNK1D CTHRC1 CTNNB1 CXXC5 CYB5A DDX39A DHRS3 DIPK1C DNAJC19 DTX1 DUS3L EGLN2 EHD1 EIF1AY ELANE ELF1 ELL FLT1 FOXM1 FXYD6 FYB1 GIN1 GPR153 GPR3 GPRIN1 GUCY1B1 H2AX HBB HBG1 HBG2 HMGB3 HPS4 HS6ST2 HSPA1A HSPG2 IFI27 IFI44L IL10RA IRF1 JUNB JUND KAT5 KAZALD1 KDM5D KLF16 KLF2 KLHL18 KLHL21 KSR1 LMNA LRRC45 MAP7D1 MAPK8IP3 MAPKAPK2 MEF2D METRNL MIDN MYH9 MYO10 MYO1B NAB2 NBPF10 NCOR2 NECTIN2 NEU4 NFE2 NFKBIB NOP2 NOS2 NR4A1 NR4A3 NRROS NSF NSMF OAS1 ODF2L OSR2 OTUD3 PALM PFN2 PHC2 PHF13 PHGDH PIDD1 PITX1 PLAGL2 PLK3 PRDM2 PRKD2 PTBP1 PTPN7 RAB11B RAB35 RCE1 RPS28 RPS4Y1 RPS4Y2 RSRP1 SAP30 SDC2 SERHL2 SERTAD1 SH3GLB2 SIGLEC11 SLC25A10 SLC25A25 SLC43A2 SLC4A1 SLITRK4 SMAD1 SMC1B SMG5 SNIP1 STAC3 STK39 TAMALIN TBC1D9 TCEAL9 TCF7 TCL1B TGS1 TIMM44 TMEM106B TMPRSS15 TNFRSF10D TP73 TUBB4B TUBGCP6 UBALD1 UNC13D USF3 VAV3 VWA8 YJU2

Column: leu2011358x10.xls-edgeR_genes-Unnamed_32
Caption: Click here for additional data file
Genes (169): ACOT7 ADGRE5 ADM AHSP AKAP12 AKR1C3 ALAS2 ANXA4 ARID5A ATF4 ATF5 ATG4D ATXN1L B4GALT5 BCL6 BMP3 C1QTNF4 CA1 CAPN15 CARMIL2 CASZ1 CBX1 CD83 CD96 CDK16 CDKN2A CEMIP2 CITED4 CLCN4 CLEC11A CLEC4E CMPK2 CORO7-PAM16 CPXM1 CSNK1D CTHRC1 CTNNB1 CXXC5 CYB5A DDX39A DHRS3 DIPK1C DNAJC19 DTX1 DUS3L EHD1 EIF1AY ELANE ELF1 ELL FLT1 FOXM1 FXYD6 FYB1 GIN1 GPR153 GPR3 GPRIN1 GUCY1B1 H2AX HBB HBG1 HBG2 HDGFL3 HMGB3 HPS4 HS6ST2 HSPA1A HSPG2 IFI27 IFI44L IL10RA IRF1 JUNB JUND KAT5 KAZALD1 KDM5D KLF16 KLF2 KLHL18 KLHL21 KSR1 LMNA LOC124903372 LRRC45 MAP7D1 MAPK8IP3 MAPKAPK2 MARS1 MEF2D METRNL MIDN MYH9 MYO10 MYO1B N4BP3 NAB2 NCOR2 NECTIN2 NEU4 NFE2 NFKBIB NOP2 NOS2 NR4A1 NR4A3 NRROS NSF NSMF OAS1 ODF2L OSR2 OTUD3 PALM PFN2 PHC2 PHF13 PHGDH PIDD1 PITX1 PLAGL2 PLK3 PRDM2 PRKD2 PTBP1 PTPN7 RAB11B RAB35 RCE1 RPS28 RPS4Y1 RSRP1 SAP30 SDC2 SERHL2 SERTAD1 SH3GLB2 SIGLEC11 SLC25A10 SLC25A25 SLC43A2 SLC4A1 SLITRK4 SMAD1 SMC1B SMG5 SNIP1 STAC3 STK39 TAMALIN TBC1D9 TCEAL9 TCF7 TCL1B TGS1 TIMM44 TMEM106B TMPRSS15 TNFRSF10D TP73 TUBB4B TUBGCP6 UBALD1 UNC13D USF3 VAV3 VWA8 YJU2

Column: leu2011358x11.xls-Sheet1-Unnamed_1
Caption: Click here for additional data file
Genes (12): BCL11B CD1B CD1E CD74 CEP85L GAS2 HLA-DRA LAPTM5 NOTCH3 PAX5 SPTLC1 YBX3

Column: leu2011358x12.xls-Sheet1-Unnamed_1
Caption: Click here for additional data file
Genes (70): ADARB2 ANKDD1A ANKRD28 ARHGEF12 ARMC5 BAHCC1 BCL9 BCLAF1 BSG BTBD2 BTG2 C12orf75 CHD7 CNPY2 COX16 CRELD2 CTDSPL2 CYTL1 DAAM1 EIF2S3 ERN1 ETV6 EXTL1 FTL HAPSTR1 HEXIM1 HMGN3 HNRNPM IRGQ JUND LENG8 LIN9 LYZ MAP1LC3B MKNK2 MSN MTRF1L MYH9 NDUFS7 NRN1 PAG1 PCDH9 PEBP1 PER1 PSMD10 PTOV1 PTPRC RBM47 RELB RFX3 RSRC2 SARAF SDHB SKI SNIP1 SNRPB SOCS2 SOX11 SPSB3 STAP1 TAF13 TCL1A THRAP3 TMCC2 TMED10 TNFAIP3 TNS1 TPT1 VPS26B ZEB1

Column: leu2011358x14.xls-suptable6_IPApolyAresults-Nordlund_et_al_Digital_gene_expression_profiling_of_primary_acute_lymphoblastic_leukemia_cells
Caption: Click here for additional data file
Genes (23): ANAPC11 ANXA6 ARFIP2 BBS10 BUB1B CCNB1 DEK DSN1 EIF2A EIF6 EWSR1 GFI1B GPSM2 ITPA MAPK7 MCM10 NCAPG2 NCAPH NCOR2 NEO1 NME1 PITPNM1 RBL2
